Gene lists read by software from the paper's tables and supplementary files (Rummagene). Names were converted to human gene symbols, whatever the organism studied; row order is not kept.

Genes (268): SPTB, LAD1, CRYBA1, FERMT1, LRTM1, PI15, CDH3, NFIX, CYP26A1, KNCN, PLAC9, BHLHE41, ETV4, TMEM119, CFAP61, GALNT6, DNAAF1, AHNAK2, APOA1, FLVCR2, SECTM1, LY96, ARMC3, COXFA4L2, MBD2, SLA, ZFP42, ADGRA2, CDH1, EGFLAM, UTS2, FAM81B, C8B, XCL1, FERD3L, ZSCAN1, LCK, GDA, AKAP14, CFAP47, ZMYND10, SAXO6, CORIN, COL6A3, ESRP2, ENKUR, GALNT3, VWDE, CFAP73, TENT5B, SPIB, ERMN, CTNNA3, FLT1, GPR26, FOXN4, NEUROG1, CFAP45, CARTPT, FOXF2, SMOC1, HR, GATA5, ANKUB1, HMGA2, HAPLN1, GABRB1, SLC6A1, MICB, DRC1, HUS1B, CASP4, SPAG6, PRSS8, PAX7, GPR160, PRIMA1, MGP, F5, ATP6V0A4, SLCO4A1, CAPN9, LAMC2, RSPH1, MT1E, COL1A1, COL1A2, CFAP126, ADGRF1, CIMIP6, TTC6, CFD, ECM2, NUPR1, GPNMB, DNAI1, PYDC1, SACK1B, TNFRSF8, TDO2, CFAP77, IL13RA2, ABCC9, GPA33, KLRG2, SERPINF2, FREM2, LRRC10B, TEKT4, CXCL5, CA2, MEOX1, STING1, TMEM45B, VWA5B1, TSGA10IP, SPINT1, WNT3A, CIBAR2, SOX10, VWA3A, IL1RAP, CASP10, RMDN2, GALR1, TNFAIP6, CIMAP3, SCNN1A, INAVA, ATP10A, CHRDL2, SELL, CLDN7, ADAMTS19, RAB38, ITLN2, PRODH, CFAP161, ROPN1L, IL6, MS4A6A, DPPA4, C8orf34, ERVH48-1, IGDCC3, TNS4, FRMD3, OGN, COL9A3, MORN5, MXRA5, FIGNL2, AQP10, PRTG, SCN7A, CHRM1, CYP2S1, CCDC170, SOX5, OTX1, CTSC, CPED1, CDH16, LRRC18, MLPH, KLK8, RIBC1, OCSTAMP, TM4SF1, PI16, APOH, CBLC, CRH, FLI1, FAM20A, CFH, FOXF1, MLIP, OR13A1, LPAR4, PGA3, CAPSL, NAT16, LRATD2, WFIKKN1, CFAP43, CFAP157, GPBAR1, SKAP1, KDF1, ATAD5, PLK4, AK5, RSPH4A, EDN3, CD52, IGF1, KCNK6, SPARCL1, SLC22A8, TFF3, TCL1B, FIGN, LRRC32, NEUROD1, GAL, LGI3, ASPN, OLIG3, PTPRC, CCDC190, SLN, SOST, ERBB3, FOXP2, PNOC, TNNT1, DNAAF6, CFAP74, FAM221B, DEFB124, C7orf57, C6orf132, NT5E, ARHGEF28, FAP, UGT3A2, CDH19, CYP2F1, CHI3L1, TRIM71, CXCL14, CMTM8, ARX, ITGBL1, MAP3K19, NEUROD4, SALL4, KRT77, PTGDS, NXPH1, SLCO1A2, CFAP141, TEKT1, CFHR3, TFPI2, CCDC39, LIN28B, CMKLR1, ATP12A, CFAP100, CASP1, SERPINB9, CYP1B1, ADAM32, DCN, CFAP276, CFAP52, CLEC1A, CD36, PTGER3, MIA2, L1TD1, TRIML2, CAPN6, MT1M, MS4A8, CILP
Column: mmc3.xlsx-SupplTable_top100-Unnamed_2
Caption: further details see Supplemental Experimental Procedures. Differentially expressed genes (microarray analyses) are listed in **Table S3**  Table S3. List of Top 100 Differentially Expressed Genes from Microarray Analysis of IAP+ (d16) versus IAP− (d16) and IAP+ (d16) versus IAP+ (d50)

Paper: PMC5639383
